Source: Rummagene, which extracts columns of genes from supplementary tables. Genes are given as human symbols even where the study used another organism, and not in the table's order.

Genes (349): SRRT, ACYP1, DONSON, FANCE, HAUS1, AURKA, TIPIN, KIF20A, MND1, FBXO5, CCDC163, XRCC2, REEP4, POLA2, PRIM2, TRIM28, ANLN, CDT1, ZWILCH, CPAP, POC1A, STIL, NCAPG, SKA3, MCM4, ZNF133, SKA2, RAD54L, ZNF738, SPATS2, MCRS1, CDK16, NASP, TYMS, KIF2C, TCF19, TONSL, GINS1, PTMA, SHCBP1, ESPL1, KNSTRN, AURKB, CHML, RBL1, C18orf54, NEK2, BLM, CCSAP, MZT1, LMNB2, RAD51, NEIL3, PAQR4, DNMT3B, PCLAF, BARD1, SFR1, RAD51AP1, NUP85, CKAP2L, MYO19, AUNIP, TSEN54, CEP152, HASPIN, CEP131, CDCA3, IQCC, DSN1, MTBP, TRIM59, RAD18, HAUS5, SAE1, MCM5, CLSPN, KIF18A, RMI2, HROB, TPD52L2, STIP1, NUDT1, CDCA2, VRK1, TPX2, EDC3, ARHGAP11A, E2F7, C4orf46, BORA, GEMIN2, CEP78, CHAF1B, MYBL1, MYBL2, WDHD1, CCNB2, HJURP, ASPM, CENPL, DNA2, GINS3, MAD2L1, DGKZ, MCM7, DLGAP5, MIS18A, TACC3, PLCB3, ATAD5, CEP55, CDK1, GTSE1, PIMREG, PBK, E2F1, RAD9A, RBM10, RAD51C, FANCG, E2F2, PHF19, GINS4, H2AZ1, PPM1G, PSMG3, CENPQ, EME1, NUSAP1, DDIAS, ARHGEF39, CCNA2, PSRC1, TPGS2, PLK4, CDCA5, CENPI, TBC1D31, CDC25C, ARHGAP33, IKBIP, SKA1, CERS5, MXD3, ZNF93, LIG1, CDKN2C, DTL, TROAP, TRAIP, CDC6, ORC6, KIF24, POLQ, PA2G4, KNTC1, CDKN3, RNASEH2A, PRC1, PRIM1, TMEM201, EZH2, GINS2, DEPDC1, ANAPC7, ZNF620, SPC25, KIF20B, HMMR, E2F8, RFC4, SAPCD2, MCM2, TCOF1, WDR62, CDC45, SPC24, MTFR2, CKAP2, NUP210, PKMYT1, BUB1, BIRC5, GPATCH1, TOP2A, UBE2T, CENPE, MGME1, TMEM237, CENPH, SNX5, CDC25A, SNRPD1, THOC1, CDCA8, H2AX, NCAPH, ASF1B, NRM, CCNE2, CABLES2, TEDC2, SNRPG, NCAPG2, KIF4A, FANCD2, NCAPD2, OIP5, CIT, FOXM1, ERCC6L, RHNO1, BRCA2, SNRPB, NEMP2, CHTF18, DSCC1, DDX11, RTKN2, TIMCC, FAM111B, SNRPA, KPNA2, PIF1, PARPBP, KIF14, RALY, CDCA4, TTK, UBE2S, CENPK, POLE2, SANBR, SACK1D, LRR1, MCM10, CCNF, UHRF1, ITGB3BP, ALYREF, FOXK2, FBXO43, MTCL2, BUB1B, JPT1, GAS2L3, PLK1, C5orf34, NDC80, TICRR, FANCA, DBF4, TUBB, PRKCD, RDM1, SGO2, REXO5, RACGAP1, CHAF1A, FANCI, ECT2, RFC2, IQGAP3, PSMC3IP, XRCC3, MCM3, CENPU, SLC25A19, C19orf47, KIF23, SKP2, BRIX1, PPP1CC, RECQL4, DYNC1LI1, EXO1, DCLRE1C, HELLS, MELK, PIGU, UCK2, UBE2C, WDR76, FEN1, RAD51D, HAUS8, FAAP24, ORC1, CDC7, CDCA7L, TK1, PCNA, ESCO2, KIF15, CKS2, PTTG1, KIF11, SPAG5, RRM2, UBE2I, XRCC1, CNOT10, RIBC2, MCM6, CDC25B, CHEK1, NABP2, GPSM2, SNRPA1, POLD1, HMGB2, SGO1, DBF4B, CSE1L, MACROH2A1, LIN9, CDC20, STMN1, RCC1, DEPDC1B, DAZAP1, CENPA, SPINDOC, SPDL1, CCDC34, CENPF, HMGN2, CENPW, KIF18B, CENPO, BRCA1, P3H1, DTYMK, BRIP1, TRIP13, CIP2A, PRR11, C21orf58, ZWINT, NUF2, PRKRA, CCNB1, MKI67, KIFC1, RNF8, LMNB1, CENPM, TUBG1
Column: pone.0298004.s003.xlsx-Sheet1-Unnamed_0

Paper: PMC11025768
